Gene lists read by software from the paper's tables and supplementary files (Rummagene). Names were converted to human gene symbols, whatever the organism studied; row order is not kept.

Genes (12): ABCB1, ALDH2, CDH2, ERRFI1, HOXC8, IRF5, MEIS2, MTHFD2, NFKBIA, RASGRF1, SUFU, TUBB2A
Column: main.nxml--Target_gene
Caption: to have a tumor suppressor activity and 2 are annotated as cell differentiation markers (**Table 3**)  miRNA-mRNA correlation switches between healthy and tumor samplesIRF5MTHFD2RASGRF1ALDH2ERRFI1HOXC8ABCB1NFKBIACDH2MEIS2TUBB2ASUFU

Paper: PMC8958468
